Paper: PMC5088687
Source: Rummagene, which extracts columns of genes from supplementary tables. Genes are given as human symbols even where the study used another organism, and not in the table's order.

Column: 13073_2016_359_MOESM2_ESM.xlsx-Table_S13new-Unnamed_1
Genes (124): NAT9, MIEF2, BICD2, RGMA, COX10, ULK2, NT5M, KDM4C, MPP3, RASD1, DHX40, LRRC75A, GID4, KRT14, MBD3L2, MAPK8, GAS7, RNFT1, SLC31A1, IL10RA, ATPAF2, OIT3, CD300LG, FSIP1, TRPV2, CACNB4, LSP1, USP22, GPR63, PEMT, QTMAN, TOP3A, PLD6, MYO15A, NKIRAS1, BBS2, MYMK, AGPAT3, AURKB, ANKRD30BL, LGALS9B, HACL2, USP6, DHRS7B, COPS3, TDP1, MED9, ZNF594, STX8, ARMC9, ITGAE, GRAPL, TMEM107, EIF4A3, COL5A1, ADNP2, MPRIP, TRIM16, GFOD1, ZSWIM5, UBB, MCU, CEP170B, RAI1, CDRT15L2, SREBF1, EHMT1, B9D1, CA4, EVPLL, NTNG1, SHMT1, FKBP15, KSR1, IL1RAPL1, ZNF90, B3GNT5, KRT17, RPL15, ZNF232, MEGF11, PPP3R1, CCDC144A, DRC3, LGALS9C, SBF2, LLGL1, NHERF1, FLII, ALKBH5, GARNL3, DEFB103B, BDP1, SLC12A7, CTDP1, PRPSAP2, DEFB103A, MFAP4, ST6GALNAC3, SH3PXD2A, EXT1, BRD7, PDE4DIP, DNAH1, NBPF10, DEFB4A, CD84, OXR1, CRLS1, ADAMTSL2, SDR16C5, FLCN, ADCY7, TOM1L2, DAAM1, MCF2L2, FRG2, DRG2, GRAP, DEFB4B, MYOM1, TNFRSF13B, LYRM4, TBC1D26

Column: 13073_2016_359_MOESM2_ESM.xlsx-Table_S13new-Unnamed_3
Genes (232): CLTC, PDE4DIP, ZNF286A, SIRT5, NAT9, PEMT, CNRIP1, LRRN4, COPS3, SMCR8, KRT14, GPR63, GAA, KCNK13, SYDE1, SDR16C5, SBF2, ACADS, ADM, EHMT1, TRIM16, IPPK, HASPIN, RAI1, MCU, ARHGAP22, TMPRSS13, ZNF624, GID4, ZNF232, MAPK7, RSKR, PPP3R1, OXR1, VAMP2, MPRIP, PRPSAP2, BORCS6, SPECC1, SPAG11B, SLC2A6, ZNF90, MBD3L3, CD84, TMEM107, TDP1, BRD7, NDUFAF4, UBE2E1, ZNF594, GFOD1, AKAP10, FRG1, UROD, ZNF287, RASD1, DEFB4A, EPN2, ARMC9, CD300LG, TNFRSF13B, B9D1, FLII, STX8, GPR135, NHERF1, THBS1, LSP1, MCF2L2, ZNF705G, NKIRAS1, MEGF11, FRG2, SACK1G, DRG2, SPPL3, MCCC2, CFAP97D1, CDRT15, OIT3, MYMK, FHL5, KRT9, GRAP, HTR2B, NT5M, COL5A1, DRC3, ALDOC, B3GNT7, IL10RA, SH3PXD2A, EVPLL, TOM1L2, ALKBH5, ZSWIM5, SLC12A7, BICD2, ARL5A, TBC1D26, MYOM1, TOP3A, HACL2, RGMA, CDC26, RCVRN, TENT4B, DHRS7B, C1D, DEFB103B, CENPV, SLC5A10, CFAP52, LPIN2, ANGPTL2, LGALS9, COX10, ZFP3, CHCHD7, ITGAE, USP6, SLC38A12, DEFB103A, QTMAN, FKBP15, ANKRD33B, BBS2, FRMPD2, KDM4C, STN1, SHMT1, BDP1, TMEM11, PNO1, DIS3L, GLDC, ZNF253, SLC31A2, NKD1, SREBF1, ADAMTSL2, FAM163B, SLAMF6, PARD6G, ZNF93, ADNP2, KCNG2, DHX40, CACNA1B, GAS7, ATPAF2, TNNI2, UBB, CARD14, DAAM1, PLA2G12B, PPP1R3G, RAB37, MT4, CA4, BAP1, RNFT1, TRPV2, B3GNT5, SPAG5, FLCN, ADCY7, HPDL, CDRT15L2, MICU1, SLC31A1, RPS6KB1, CEP170B, LLGL1, LYRM4, EXT1, MAPK8, ZNF557, STAM2, LGALS9C, SLC2A8, ALDH3A1, KRT17, AGPAT3, UBC, CTDP1, ANKRD30BL, MED9, TRAPPC10, GARNL3, TMPRSS4, ST6GALNAC3, FARS2, PRMT6, USP22, MBD3L2, MBD3L4, KSR1, LRRC75A, RAB11A, DEFB4B, PLD6, MFAP4, RPL15, SDF2, NR1D2, MYO15A, DNAAF10, ZNF486, DNAH1, TVP23B, FSIP1, MPP3, KRT16, ZEB2, CRLS1, ZNF682, IL1RAPL1, EIF4A3, ZNF705B, MIEF2, CCDC144A, ZNF267, LGALS9B, NTNG1, RNF112, AURKB, NKD2, GPR176, CACNB4, PRDM7, ULK2

Column: 13073_2016_359_MOESM2_ESM.xlsx-Table_S13new-Unnamed_4
Genes (239): ARL5A, STAM2, DHX40, TENT4B, ADCY7, DIS3L, NHERF1, HACL2, NKD2, CDRT15, RNFT1, UBC, CHCHD7, ST6GALNAC3, SBF2, PNO1, ZNF682, DEFB4B, PEMT, ITGAE, NDUFAF4, FSIP1, CFAP52, BBS2, DAAM1, SREBF1, CCDC144A, LGALS9, GLDC, LRRN4, LGALS9C, CA4, FRMPD2, ULK2, CARD14, PARD6G, DEFB103B, CTDP1, ATPAF2, ANGPTL2, LPIN2, BRD7, AGPAT3, CACNA1B, TNNI2, ACADS, SH3PXD2A, LRRC75A, TMEM107, DHRS7B, ZNF287, DEFB4A, SHMT1, STX8, MICU1, ZNF253, MEGF11, MPRIP, TVP23B, ADAMTSL2, LSP1, SPAG5, KDM4C, SPAG11B, MED9, GRAP, DRG2, B9D1, MYO15A, ARMC9, SPECC1, SLC31A2, ZNF486, RASD1, NKIRAS1, COX10, SLC12A7, KCNG2, MCCC2, SYDE1, RCVRN, ZNF594, RPL15, GPR135, VAMP2, PLD6, MT4, PRPSAP2, B3GNT5, SDF2, B3GNT7, TRAPPC10, NT5M, ARHGAP22, EPN2, THBS1, SLC2A8, ZEB2, EHMT1, SPPL3, NAT9, FARS2, UROD, CD300LG, ALDOC, NBPF10, ALKBH5, PRDM7, USP22, MCU, SLAMF6, COPS3, OIT3, RSKR, CNRIP1, MBD3L4, KRT16, NBPF20, LLGL1, IL1RAPL1, HASPIN, ZNF232, TBC1D26, ZSWIM5, RAB37, SLC5A10, SLC38A12, CRLS1, PPP3R1, TOP3A, HTR2B, STN1, MIEF2, HPDL, ZNF705B, TMPRSS13, IPPK, OXR1, KRT9, ZNF557, MBD3L3, DNAAF10, ZNF624, AURKB, GARNL3, ADM, UBE2E1, USP6, GFOD1, GPR63, NR1D2, ANKRD33B, KSR1, TRPV2, CENPV, QTMAN, EXT1, MYOM1, KCNK13, TBC1D7, GPR176, SLC31A1, MYMK, BICD2, PPP1R3G, LYRM4, EVPLL, RNF112, ANKRD30BL, SACK1G, TOM1L2, CDRT15L2, PDE4DIP, MBD3L2, GAA, AKAP10, NBPF14, COL5A1, MAPK8, CD84, ALDH3A1, KRT17, MCF2L2, UBB, BAP1, GID4, BDP1, NKD1, IL10RA, ZFP3, CDC26, FLII, FLCN, SDR16C5, TMPRSS4, PRMT6, GRAPL, CFAP97D1, TRIM16, DEFB103A, ZNF286A, ADNP2, ZNF705G, MPP3, MFAP4, RGMA, CACNB4, SIRT5, ZNF93, PLA2G12B, RPS6KB1, TMEM11, SEC22B, ZNF267, LGALS9B, RAI1, FKBP15, C1D, FRG2, RAB11A, EIF4A3, TDP1, FAM163B, NTNG1, DNAH1, TNFRSF13B, CLTC, MAPK7, SMCR8, FRG1, GAS7, KRT14, CEP170B, NBPF9, BORCS6, ZNF90, SLC2A6, DRC3, FHL5
